Paper: PMC6342918 (part 2 of 2)
Gene lists read by software from the paper's tables and supplementary files (Rummagene). Names were converted to human gene symbols, whatever the organism studied; row order is not kept.

Column: 41398_2018_358_MOESM3_ESM.xlsx-cons_methyl_signatures-M5_Genes
Caption: A more complete description of all the signatures can be found in Data Table **S1**  Data Table S1
Genes (488): AACS, ABCB9, ABI2, ABLIM1, ABLIM2, ABR, ABRA, ACADVL, ACKR3, ACOT7, ACTN1, ACVR1B, ADAM19, ADAMTSL2, ADARB1, ADCY9, ADD2, ADGRA1, ADGRA2, ADGRB1, ADGRF5, AFF1, AFF3, AGAP1, AGAP3, AGO2, AHDC1, AJAP1, AKT1, ALDOA, ANK1, ANK2, ANKRD11, ANKRD33B, AP1G2, APEH, ARHGAP44, ARHGEF10, ARHGEF11, ARHGEF12, ARHGEF4, ARHGEF7, ASAP1, ATP1A1, ATP1A2, ATP2B2, ATP8B2, ATXN7L1, AUH, AXIN2, B4GALNT1, BACH2, BAHCC1, BAIAP2, BANP, BHLHE40, BMERB1, BNIP3, BRSK2, BSN, BTBD19, C11orf87, C1QTNF4, CAB39L, CABLES1, CACNA1B, CACNA1C, CACNA1E, CACNB1, CALM3, CAMK1D, CAMK2A, CAMKK1, CAMTA1, CBARP, CBX6, CCDC149, CCND2, CDH3, CELF2, CELF4, CEP164, CHCHD6, CHI3L1, CHLSN, CHRM1, CHRM4, CLEC4A, CLIP1, CLPB, CNTFR, COL23A1, COL4A1, COL5A1, CORO6, COX19, CPLX2, CPNE6, CRACDL, CSGALNACT1, CSMD1, CSRNP1, CTDSPL, CUX1, CX3CL1, CYB561D1, CYRIA, CYTH3, DAB2IP, DAG1, DBH, DCPS, DDOST, DEAF1, DENND1B, DENND2B, DENND3, DGKI, DGKZ, DHRS7C, DIP2C, DLGAP4, DMRTA2, DMTN, DOC2A, DOCK9, DOP1B, DPP6, DUSP1, DUSP14, DUSP5, DYNC1H1, ECE1, EEF1G, EFR3B, EIPR1, ELAVL4, ELOC, EML2, ENC1, ENGASE, ENPEP, EPAS1, EPHB6, ERGIC1, ERN1, ESYT1, ETS2, EVA1A, EXTL3, FABP3, FAM131A, FAM163B, FAM168A, FAM193A, FAM193B, FAT1, FBXL16, FBXO34, FCSK, FLNB, FLOT1, FMN2, FMNL1, FRMD4A, FRMD5, FRY, FXYD3, GABBR1, GABBR2, GADD45B, GALNT18, GALNT9, GAS2L1, GAS7, GNA12, GNG7, GNPTAB, GPD1L, GPR61, GPR68, GRAMD1B, GRAMD4, GRIK4, GRIK5, GSE1, GSG1L, GTF3C1, HADH, HAMP, HDAC4, HDLBP, HECW1, HK1, HRH2, IFFO1, IFNGR2, IGF1R, IGFBP6, IGSF21, IQSEC1, ITGB1BP1, ITGB5, ITM2C, JARID2, JPH4, KANSL3, KAZN, KCNA2, KCNA4, KCNB1, KCNC4, KCND3, KCNJ4, KCNJ5, KCNK1, KDM4B, KDM5B, KIAA0319L, KIAA0513, KIF21B, KIF26B, KIF5C, KLF12, KLF6, KLHL29, KNDC1, LAMB3, LARGE1, LARS2, LDB2, LDB3, LDLRAD3, LFNG, LHX2, LIME1, LIPC, LOXHD1, LPCAT1, LRP8, LRRN2, LRRN4CL, LYNX1, LYRM4, LYSMD2, MACF1, MAD1L1, MAML3, MANSC1, MAP2K3, MAP4, MAPK8IP1, MAPK8IP2, MAST3, MCF2L, MCRS1, ME3, MEGF8, METTL24, MFHAS1, MGAT5B, MICAL2, MICAL3, MNMIP1, MOB2, MPPED1, MPRIP, MRGBP, MSI2, MSRA, MTHFD1L, MTSS2, MYCBP2, MYO10, MYOM2, MYT1L, NAA60, NAGPA, NAV2, NAXD, NCK2, NCOR2, NCS1, NFKBIE, NHSL3, NOCT, NPTXR, NR1D1, NR2C2, NRXN2, NRXN3, NTM, NTNG2, NUDCD3, NUP210, NUTF2, NYAP1, OGFR, OLFM1, OSBPL3, P4HA2, PACS1, PACSIN1, PARD3, PARK7, PARP1, PAX6, PCDH1, PCGF3, PCID2, PDE2A, PDE7B, PER2, PHYHIP, PIK3CD, PITPNM2, PKDCC, PLA2G4A, PLAC9, PLEC, PLEKHG5, PLEKHO1, PLK2, PLPP5, PLPP7, PLXNA1, PLXNA2, PNPLA7, PPP1R13B, PPP2R2C, PRDM16, PRICKLE2, PRKAG2, PRKAR1B, PRKCB, PRKCE, PRR7, PRXL2A, PSD, PTK2B, PTPN5, PTPRN2, PTPRR, RAB11FIP3, RAB11FIP5, RAB36, RAB3A, RAB40C, RAC1, RAD51B, RAI1, RAP1GAP, RAPGEF1, RAPGEF5, RAPGEFL1, RARA, RASD2, RASSF5, RBFOX1, RBFOX3, RBM24, RCC2, RCCD1, RERE, RFTN1, RHOBTB2, RIMBP2, RIMS3, RIN1, RNF24, RPS6KA2, RPS6KA4, RPTOR, RSBN1L, RSKR, RTEL1, RTN4RL1, RUNX1T1, SAMM50, SCRN1, SEC14L1, SEC16A, SEMA3F, SEPTIN9, SETBP1, SF3B2, SFSWAP, SFXN1, SFXN5, SGPP2, SH2D3C, SH3RF3, SHANK2, SIRPA, SLC16A14, SLC22A4, SLC25A25, SLC29A1, SLC29A4, SLC38A10, SLC7A1, SLC7A5, SLC8A1, SLC9A1, SMPD3, SNAP47, SND1, SNED1, SNTB1, SNX8, SORL1, SPARCL1, SPEG, SPINT2, SPMIP3, SPOCK2, SPRED2, SPRY2, SPTBN2, SSBP3, SSTR3, ST3GAL2, ST8SIA2, STK10, STK11, STK24, STK32C, STX1A, SUN1, SUSD4, SYBU, SYNE1, SYNGAP1, SYNPO, SYT12, SYT16, SYT17, TACC2, TBCD, TBR1, TBX2, TBX5, TCERG1L, TENM3, TENM4, TEX29, TIAM1, TIMM44, TMEM132A, TMEM132D, TMEM151B, TMEM184B, TMEM201, TNFRSF10B, TNFRSF8, TNRC18, TOLLIP, TRAPPC9, TRIB1, TRIM66, TRIO, TRPM2, TSPAN13, TSPAN16, TSPAN5, TTC7A, TTYH3, TUBGCP3, UBE2O, UNC13A, USP7, UXS1, VAC14, VIPR2, VPS13D, VSNL1, WNK2, WSCD2, XPNPEP1, YJEFN3, YPEL4, ZBTB16, ZDHHC1, ZDHHC7, ZFYVE21, ZNF358, ZNF385A, ZNF697

Column: 41398_2018_358_MOESM9_ESM.xlsx-overlapping_genes_GO_CELLULAR-E1
Caption: and M4 signatures, but not in any of the other consensus signatures (Data Table **S7**)  Data Table S7
Genes (82): ASNS, ATG5, ATP2A2, BECN1, BNIP3L, CAB39, CADPS2, CCNH, CDK7, CHL1, CITED2, COPS2, COPS3, COPS4, COPS5, COPS8, CUL1, DDX1, DNAJA1, DNAJB9, EIF2S1, ELOC, FAM13B, GABARAPL1, GABARAPL2, GABRA5, GUCY1B1, INSIG2, ITPR1, KCND2, MAP1LC3B, MAP2K1, MAP2K4, MAPK1, MAPK10, MAPK9, MARF1, MCTS1, MDH1, MEF2C, MOAP1, MORF4L1, MRPS35, MSH2, NEFL, NEFM, NPEPPS, OPA1, PDCD6, PIK3R4, POLR2B, POLR2K, PPP2R5C, PRKRA, PSMC2, PSMC6, PSMD14, RAD23B, RAD51C, RALB, RNF111, RRAGA, SEH1L, SKP1, SLC30A9, SNCA, SOD1, SRD5A1, STK24, STOML2, SUMO1, SUMO3, TERF2IP, TIGAR, TMX4, UBA5, UBE2B, UBE2D2, UBE2K, UBE2N, UBE2V2, UCHL5

Column: 41398_2018_358_MOESM9_ESM.xlsx-overlapping_genes_GO_CELLULAR-M4
Caption: and M4 signatures, but not in any of the other consensus signatures (Data Table **S7**)  Data Table S7
Genes (465): AATF, ABL1, ACTR5, ADAMTS7, ADM, AEN, AKT1, ALKBH3, ALKBH7, ALKBH8, ANXA5, APBB1, APC, APOE, AQR, ARID3A, ARL6IP5, ARNT, ASCC3, ASNS, ATF3, ATF4, ATF6B, ATG10, ATG14, ATP13A2, ATP1B1, ATP2A1, ATXN3, AVPR1A, BABAM1, BACH1, BAD, BAG6, BAK1, BAZ1B, BBC3, BCL2, BCL6, BCLAF1, BECN1, BMAL1, BMP4, BMP7, BMPR2, BOC, BRAT1, CA9, CADPS2, CALR, CBS, CBX8, CCNB1, CCND1, CCNO, CDC14B, CDC25C, CDKN1B, CEP164, CHAC1, CHAF1A, CHD1L, CHD6, CHEK1, CITED2, CLSPN, CNOT1, CNOT4, CNOT6, CNOT6L, COPS8, CPAP, CPEB2, CPEB4, CREB3L2, CREBBP, CRHBP, CRY2, CSNK1E, CTC1, CTDSP2, CTH, CUL1, CYP1B1, DDB2, DDIT3, DDX1, DERL3, DGKZ, DIABLO, DMAP1, DNA2, DNAAF2, DNAJC10, DNAJC3, DNMT3A, DSC2, DUSP10, DYRK2, E2F4, E2F7, EDEM1, EDEM3, EEF2K, EGLN2, EGR1, EHMT2, EIF2AK3, EIF2B5, ENDOV, EPAS1, EPC2, EPHA2, ERCC3, ERCC5, ERCC6, ERLIN1, ERN1, ERRFI1, ETS1, ETV5, EXO1, EXTL3, EYA3, F3, FAF2, FAN1, FANCC, FANCF, FANCG, FANCI, FBXO31, FBXW11, FBXW7, FGF12, FGF14, FLOT1, FMN2, FNIP1, FOS, FOXN3, FOXO3, GABARAPL1, GABARAPL2, GADD45A, GATA6, GET3, GGN, GINS2, GINS4, GMIP, GPS2, GSK3A, GSK3B, H4C12, H4C8, HDAC2, HDGF, HELB, HERPUD1, HIC1, HIF1AN, HIKESHI, HIPK1, HK2, HM13, HMGB2, HNRNPD, HRAS, HSPA5, HSPA8, IMMP2L, ING4, INO80, INSIG1, INSIG2, INTS3, IPPK, ISL1, IST1, ISY1, JMY, JUN, KAT5, KAT6A, KCNK2, KDM2A, KDM6B, KLF10, KLF2, KLF6, KRCC1, LARP1B, LIG3, LSM4, LYN, MACROD1, MACROD2, MAP2K7, MAP3K10, MAP3K11, MAP3K12, MAP3K6, MAP4K3, MAPK14, MAPK7, MAPKAPK2, MARCHF6, MBTPS1, MC1R, MCM9, MCRS1, MDC1, MEF2C, MEN1, MIF, MINK1, MNAT1, MORF4L1, MRPS26, MRPS9, MSH2, MSH5, MTOR, MTR, MUC1, MUL1, MUS81, MYC, MYO6, MYOCD, MYOD1, NCK1, NCK2, NEFL, NEIL2, NEK6, NF1, NFATC2, NFE2L1, NFE2L2, NFKB1, NFKBIA, NGFR, NOD1, NOTCH1, NPHS1, NR4A2, NRBF2, NSMCE4A, NUAK1, NUAK2, OGG1, OPA1, OS9, OXR1, P4HB, PARP1, PAX2, PAXX, PCNA, PDGFRA, PDIA4, PDK1, PDK4, PENK, PHLDA3, PHYHIP, PICK1, PIDD1, PIK3C3, PIK3CA, PIK3R2, PINK1, PLAGL1, PLK1, PML, PNKP, POLB, POLD1, POLD3, POLG2, POLI, POLR2E, POLR2G, POLR2H, POLR2J, POLR2K, PPARG, PPARGC1B, PPP1R15A, PPP1R15B, PPP2R5C, PPP5C, PREB, PRKAA1, PRKCD, PRKCE, PRKD1, PRKG1, PRMT1, PRODH, PRPF19, PSEN1, PSMC1, PSMC3, PSMC4, PSME4, PTPN1, PTPN11, PTPRK, PYCR1, PYCR2, RAD21, RAD23A, RAD23B, RAD51, RAD52, RAD54L, RALB, RASSF1, RBBP6, RBIS, RBM14, RBX1, REV1, RFC2, RFC3, RFC4, RFC5, RFWD3, RHBDD1, RHOB, RNASEH2A, RNF111, RNF126, RNF139, RNF152, RNF169, RNF34, RNF8, RORA, RPA2, RPS27L, RPS6KA1, RRAGC, RRM2B, RTEL1, RTN4RL1, SDF2L1, SEC31A, SEC61A1, SEC61G, SEC63, SELENOK, SERPINB6, SESN1, SETD7, SFPQ, SGK1, SH3GLB1, SHISA5, SIN3A, SKP1, SLC12A6, SLC2A1, SLC2A4, SLC30A9, SLC35C1, SLC38A2, SLC6A1, SLX4, SMARCAD1, SMG1, SMURF1, SNRPB, SNRPF, SPAG9, SPHK1, SQSTM1, SREBF2, ST8SIA1, STC2, STK24, STK25, STK39, STOX1, STT3B, SUSD6, SUV39H2, TAB2, TAOK3, TBL2, TBX2, TFAP4, THBS1, THOC1, TIGAR, TIPIN, TIPRL, TLK1, TLK2, TMBIM6, TNFRSF10B, TNFRSF19, TNFSF11, TOMM7, TOP2A, TOPORS, TOR1A, TP53BP1, TP53INP1, TPM1, TRAF2, TRIB1, TRIM28, TRRAP, TTC23L, TWIST1, TXLNA, TXNL1, UBA52, UBB, UBE2D1, UBE2D2, UBE2D3, UBE2E2, UBE2G2, UBE2I, UBE2J1, UBE2J2, UBE2K, UBE2W, UBR5, UBXN4, UBXN8, UCP2, UFC1, UFM1, ULK1, ULK3, UPP1, USP10, USP16, USP43, USP45, USP47, UVRAG, VAV3, VCP, VEGFA, WAC, WDR33, WDR48, WDR76, WNT10B, WNT2B, WNT4, WRNIP1, XRCC1, YY1, ZMAT3, ZNF580, ZNF593, ZNF622

Column: 41398_2018_358_MOESM9_ESM.xlsx-overlapping_genes_GO_CELLULAR-E1_M4
Caption: and M4 signatures, but not in any of the other consensus signatures (Data Table **S7**)  Data Table S7
Genes (26): ASNS, BECN1, CADPS2, CITED2, COPS8, CUL1, DDX1, GABARAPL1, GABARAPL2, INSIG2, MEF2C, MORF4L1, MSH2, NEFL, OPA1, POLR2K, PPP2R5C, RAD23B, RALB, RNF111, SKP1, SLC30A9, STK24, TIGAR, UBE2D2, UBE2K

Column: 41398_2018_358_MOESM9_ESM.xlsx-overlapping_genes_GO_REGULATION-E1
Caption: and M4 signatures, but not in any of the other consensus signatures (Data Table **S7**)  Data Table S7
Genes (82): ARFGEF1, ATG5, ATP6V1A, ATP6V1B2, ATP6V1C1, ATP6V1D, ATP6V1E1, ATP6V1G2, ATP6V1H, BECN1, BNIP3L, C1QBP, CDC42, CLASP2, CNR1, COPS5, CUL1, DNAJA1, DNM1L, EEF1E1, EIF2S1, FAM13B, FEM1B, GABRA5, HMGCR, HNRNPK, HSPH1, INPP5F, KRAS, LGMN, MAP1LC3B, MAP2K1, MAPK1, MAPK9, MDH1, MEF2C, NDEL1, NDFIP1, OPA1, PAFAH1B1, PIK3R4, PPP3CA, PRKACB, PSMA1, PSMA3, PSMA4, PSMA5, PSMB7, PSMC2, PSMC6, PSMD1, PSMD10, PSMD12, PSMD14, PSMD6, PSMD7, PTGES3, RAB33A, RALB, RSL1D1, SEH1L, SERINC3, SERPINF1, SKP1, SMYD2, SNCA, SOCS5, SOD1, STK24, SUMO1, TAC1, TERF2IP, TIGAR, UBE2D2, UBE2K, UBE2N, UBE2V2, UCHL1, USP14, USP25, VAMP7, VDAC1

Column: 41398_2018_358_MOESM9_ESM.xlsx-overlapping_genes_GO_REGULATION-M4
Caption: and M4 signatures, but not in any of the other consensus signatures (Data Table **S7**)  Data Table S7
Genes (386): AAAS, ABL1, ABR, ADAMTS18, ADAR, ADRA2A, AKT1, ALKBH5, ANXA2, ANXA5, AP1B1, AP1M1, AP1S3, AP2A1, AP2S1, APBB1, APOE, ARF1, ARFGEF1, ARL6IP5, ARRB2, ATF4, ATP13A2, ATP1B1, ATP6V0A2, ATP6V0B, ATP6V1H, ATXN3, AXIN2, B2M, BABAM1, BAG6, BAK1, BBC3, BCL6, BCLAF1, BCR, BECN1, BMAL1, BMP2, BMP7, CADM1, CAMK2B, CAMK2G, CAPNS1, CBX8, CD1D, CD34, CD44, CD46, CD55, CDK19, CDK5, CDK6, CERS2, CHEK1, CHID1, CLASP1, CLDN7, CLN3, COCH, CREBBP, CRHR2, CUL1, CYLD, DACT1, DDIT3, DERL3, DLG1, DNAAF2, DNAJA3, DNAJB6, DNAJC3, DUSP10, DVL2, DVL3, EDEM1, EDNRB, EEF1E1, EGFR, EIF2AK3, ELL3, ELMO1, EPHB1, EPOR, ERAP1, ERBIN, ERCC6, EREG, ERN1, ERRFI1, ETS1, EYA3, F12, F2R, F2RL1, F3, FADD, FBXW11, FBXW7, FEM1B, FEZ1, FGF14, FGF19, FKTN, FLOT1, FLOT2, FOXF1, FOXP1, FYN, FZD4, FZD5, FZD7, FZD8, GADD45A, GADD45B, GADD45G, GAPDH, GCH1, GDF6, GFI1, GMIP, GPR37, GPS2, GRINA, GSK3A, GSK3B, HEBP2, HELB, HERC5, HERPUD1, HIC1, HIKESHI, HIPK3, HLA-B, HLA-E, HMGB2, HOPX, HRAS, HSPA5, HSPA8, HSPB1, HSPH1, HYAL2, IFNGR1, IFNGR2, IL12A, IL15, ING2, IRF1, ISL1, IST1, ITGA2, KAT2A, KCNK2, KCNQ1, KDM1A, KMT5A, KRAS, LAMP1, LARP1, LBH, LGMN, LSM4, LYN, MAGI3, MAP2K7, MAP3K1, MAP3K10, MAP3K11, MAP3K3, MAP3K6, MAP4K4, MAPK14, MAPK7, MAPKAPK2, MAPKAPK3, MARVELD3, MEF2C, MEN1, MICB, MIF, MINK1, MMP2, MTOR, MUC1, MUL1, MYC, MYOD1, NBR1, NCK1, NCK2, NCOR1, NEK6, NFE2L2, NFKB1, NFKBIA, NOD1, NOL3, NR1H2, NSMCE4A, NUAK1, NUDT16, NUP210, NUP35, NUP50, NUP85, OGG1, OPA1, OS9, P4HB, PACS1, PAK2, PCBP2, PCNA, PDE2A, PDGFA, PDGFB, PDGFRA, PDK4, PELI1, PENK, PER1, PHF23, PHLPP1, PHYHIP, PIAS1, PIK3C3, PIKFYVE, PINK1, PIP4K2A, PIP4K2B, PIP4K2C, PLCB1, PLPP3, PML, POM121, PPARG, PPM1B, PPP1R15A, PPP1R15B, PPP3CA, PPP4C, PRKACA, PRKACB, PRKCA, PRKCD, PRKCE, PRKG1, PRMT1, PROC, PSAP, PSMA3, PSMA4, PSMB3, PSMB4, PSMB8, PSMC1, PSMC3, PSMC4, PSMD11, PSMD3, PSMD8, PSMD9, PSME3, PSME4, PTPN1, PTPN11, PTTG1IP, PUM1, PVR, PYCR1, RAB1B, RAB20, RAB33B, RAB3GAP1, RAB7A, RAC1, RAD51, RAD52, RAE1, RAF1, RALB, RAP2A, RBIS, RFWD3, RICTOR, RNF135, RNF169, RNF216, RNF8, RORA, RPA2, RPL28, RREB1, RSL1D1, RTEL1, SAMHD1, SASH1, SCARA3, SDCBP, SDF2L1, SEMA4C, SENP2, SERINC3, SERPINE2, SESN1, SESN2, SETD6, SFPQ, SGTA, SH3GLB1, SIN3A, SKP1, SLC35C1, SLIT2, SMAD3, SMURF1, SMYD2, SNRPB, SNX6, SOCS1, SPAG9, SPRED1, SPRED2, SPTLC2, SQSTM1, SREBF2, STK24, STK25, STK39, STOX1, SUSD4, TAB2, TANK, TAOK3, TBC1D12, TGFB1, THBS1, THOC1, TICAM1, TIGAR, TIRAP, TMBIM6, TNFRSF19, TNFSF11, TRAF2, TRAF3, TRAFD1, TRIL, TRIM28, TRPC3, TSC1, TWIST1, TXN, U2AF2, UBA52, UBAC2, UBB, UBE2D1, UBE2D2, UBE2D3, UBE2G2, UBE2J1, UBE2K, UBR5, UBXN1, ULK1, UNC5CL, USF1, USP14, USP25, USP36, USP47, VAMP3, VANGL2, VAV2, VDAC1, VEGFA, WAC, WNT4, ZC3HAV1, ZEB2, ZMYND11, ZNF622, ZYX

Column: 41398_2018_358_MOESM9_ESM.xlsx-overlapping_genes_GO_REGULATION-E1_M4
Caption: and M4 signatures, but not in any of the other consensus signatures (Data Table **S7**)  Data Table S7
Genes (27): ARFGEF1, ATP6V1H, BECN1, CUL1, EEF1E1, FEM1B, HSPH1, KRAS, LGMN, MEF2C, OPA1, PPP3CA, PRKACB, PSMA3, PSMA4, RALB, RSL1D1, SERINC3, SKP1, SMYD2, STK24, TIGAR, UBE2D2, UBE2K, USP14, USP25, VDAC1

Column: 41398_2018_358_MOESM7_ESM.xlsx-E1_M4_genes-Gene_Symbols
Caption: shown in Table 5, while the full list can be found in Data Table **S5**  Data Table S5
Genes (206): AAK1, ACAT2, ACTR3, ADAM22, ADGRB3, ADK, ADSS2, AGGF1, AGK, ANKRD46, ANXA7, AP3M2, ARFGEF1, ARL8B, ARPC5L, ASNS, ASTN1, ATP2B2, ATP5F1A, ATP5MC3, ATP6V1H, ATP8A2, ATRNL1, AUH, BECN1, BLTP3B, BTBD1, C10orf88, C11orf58, C2CD5, CACYBP, CADPS2, CAMTA1, CAND1, CASD1, CCSER2, CCT4, CCT8, CDO1, CERS6, CITED2, CMAS, COPS8, CUL1, CYCS, DCK, DCTN3, DCUN1D4, DDX1, DLD, DMXL2, DNAJA2, DNAJC6, DNM3, DYNC1LI1, EAPP, EEF1E1, EFR3A, EHBP1, EIF1B, EIF2S2, EIF4G2, EIF5, EPS15, FBXO3, FEM1B, FOCAD, FRY, GABARAPL1, GABARAPL2, GAD1, GAP43, GCC2, GGH, GLS, GPD1L, HIVEP2, HSPH1, IDH3B, IFT57, INPP4A, INSIG2, ISCU, KCNV1, KIF3C, KIFAP3, KIFBP, KPNA2, KRAS, LAMTOR3, LAPTM4B, LARGE1, LGALS8, LGMN, LRPPRC, LRRC8B, LZTFL1, MAFB, MAN1C1, MEAF6, MEF2A, MEF2C, METAP1, MIA3, MOB4, MORF4L1, MRPS30, MSH2, MTX2, NBEA, NCKAP1, NDUFA5, NDUFAB1, NDUFS4, NECAP1, NEFL, NELL2, NFU1, NMNAT2, NRN1, NSG1, OPA1, ORC4, ORC5, PCNP, PCSK2, PDS5B, PFDN4, PGAM1, PIP5K1B, PNMA1, POLR2K, PPP1R12A, PPP2R5C, PPP3CA, PRKACB, PRPF18, PSMA3, PSMA4, PWP1, RAB11A, RAB14, RAB1A, RAB2A, RAD23B, RALB, RALGAPB, RAN, RAP1GDS1, RASA1, REEP1, RGS7, RNF11, RNF111, RNF6, RSL1D1, RTCA, RTF1, RTN4, RUFY3, SACS, SEC23A, SERINC3, SKAP2, SKP1, SLC1A1, SLC25A4, SLC30A9, SMAP1, SMARCA2, SMYD2, SNX2, SRPK2, SSX2IP, ST6GALNAC5, STAU2, STK24, STMN2, SYNJ1, TBPL1, TIGAR, TIMM17A, TM2D3, TM6SF1, TM9SF2, TMEM14B, TMOD1, TRIM36, TRIM37, TUSC3, UBE2D2, UBE2K, UBE3A, UBXN2B, UQCRC2, USP14, USP25, VDAC1, VDAC2, VDAC3, WDR7, YWHAQ, YWHAZ, ZFAND1, ZFPM2, ZNHIT3

Column: 41398_2018_Article_358.nxml--Unnamed_1
Caption: the overlapping genes between the E1 and M4 signatures (using genes with scores > 0.**5**)  Top-ranked genes in the Set E1∩M4. This table shows the top 15 overlapping genes between signatures E1 and M4, ranked by the minimum of their scores in the two signature gene lists. The four columns represent the gene symbols, corresponding probe IDs in E1 and M4 signatures, and the minimum scores, respectivelyCAND1DYNC1LI1ATP5A1EFR3AMEAF6PNMA1SEC23AZNHIT3PPP2R5CNDUFAB1EIF1BPPP3CASLC30A9UQCRC2RGS7
Genes (15): ATRNL1, COPS4, FAM3C, G3BP2, GLRB, HPRT1, INPP4A, ISCA1, MAP2K1, NBEA, NECAP1, SERPINI1, SYNJ1, TUSC3, UBE2B

Column: 41398_2018_Article_358.nxml--Unnamed_4
Genes (15): ACSBG1, ATP1A2, CLDN10, FERMT2, GJA1, LRP4, NOTCH2, NTRK2, PLPP3, PON2, SLC1A3, SLC4A4, SOX9, TMT1A, TP53BP2

Column: 41398_2018_Article_358.nxml--Unnamed_7
Genes (12): ACAP1, ADARB1, EPHB4, FUT7, L3MBTL1, MMP14, PDLIM7, SEMA3F, SOCS3, TCF15, YBX1, ZSWIM8

Column: 41398_2018_Article_358.nxml--Gene_symbols
Genes (15): ATP5F1A, CAND1, DYNC1LI1, EFR3A, EIF1B, MEAF6, NDUFAB1, PNMA1, PPP2R5C, PPP3CA, RGS7, SEC23A, SLC30A9, UQCRC2, ZNHIT3
